Paper: PMC9233732 (part 2 of 3)
Source: Rummagene, which extracts columns of genes from supplementary tables. Genes are given as human symbols even where the study used another organism, and not in the table's order.

Column: 13238_2021_898_MOESM3_ESM.xlsx-hMSC-Unnamed_1
Caption: Supplementary file3 (XLSX 717 kb)
Genes (1749): A4GALT, AADAT, AARS1, AASS, ABAT, ABCA1, ABCA2, ABCA5, ABCC1, ABCC3, ABHD11, ABHD17B, ABI3, ABLIM3, ABRACL, ACADS, ACKR3, ACOT7, ACSS3, ACTA2, ACTG2, ACVR1, ADA, ADAM17, ADAM19, ADAM33, ADAMTS10, ADAMTS12, ADAMTS15, ADAMTS18, ADAMTS2, ADAMTS3, ADAMTS5, ADAMTS6, ADAMTS7, ADAMTSL5, ADCY2, ADGRA2, ADGRB3, ADGRG1, ADGRG6, ADGRL1, ADGRL4, ADI1, ADK, ADM, ADM2, AEBP1, AFAP1, AFF3, AGAP2, AGO2, AGPAT4, AGTR1, AHI1, AHR, AHRR, AIF1L, AKAP12, AKAP5, AKAP9, AKR1C1, AKT3, ALDH1L2, ALDH3B1, ALDH4A1, ALDH5A1, ALG10B, ALKAL2, ALOX5AP, ALPL, ALS2CL, AMIGO2, AMOT, AMPH, ANGPT1, ANGPTL2, ANKH, ANKLE2, ANKRD13A, ANKRD13B, ANKRD36C, ANKRD44, ANKRD50, ANKRD61, ANLN, ANO6, ANO8, ANPEP, ANXA3, AOX1, AP1M2, AP1S1, AP1S2, APBB2, APBB3, APLP1, APLP2, APOBEC3C, ARFGAP1, ARFGEF3, ARHGAP24, ARHGAP26, ARHGAP28, ARHGAP32, ARHGDIG, ARHGEF2, ARID3B, ARL10, ARMC9, ARMCX4, ARRDC4, ARSI, ASF1B, ASNS, ATAD2B, ATCAY, ATF4, ATG16L2, ATL1, ATOH8, ATP11B, ATP2A2, ATP2B4, ATP6V0A2, ATP6V0E1, ATP8B1, ATXN2L, AUNIP, AURKA, AXIN1, B3GALT2, BABAM2, BACH1, BCCIP, BCL2A1, BDH1, BDP1, BEX1, BEX5, BGN, BHLHE40, BICC1, BIRC5, BLCAP, BLM, BLTP3A, BMP1, BMP2, BMPR1B, BOC, BPGM, BPHL, BRAF, BRMS1, BRPF3, BRWD1, BRWD3, BST1, BTAF1, BTBD19, BTF3, BTG2, C11orf87, C11orf96, C1QTNF1, C1QTNF2, C1orf198, C1orf54, C1orf94, C2CD2L, C6orf141, CA12, CA8, CACHD1, CACNA1C, CACNA1H, CACNA2D3, CACNB1, CACNG4, CACNG7, CADM4, CALHM5, CALM2, CAMK1D, CAMK1G, CAMKK1, CAMTA2, CARS1, CARS2, CASS4, CAVIN2, CAVIN3, CBARP, CBL, CBLB, CBR3, CBS, CCDC137, CCDC149, CCDC169, CCDC200, CCDC68, CCDC80, CCL2, CCN1, CCN2, CCN4, CCNB1, CCND1, CCND2, CCNE1, CCS, CD2, CD200, CDC25A, CDC25C, CDC42EP5, CDCA3, CDCP1, CDH11, CDH15, CDH2, CDH3, CDH6, CDK14, CDKL2, CDKN1C, CDO1, CEACAM19, CEBPG, CELF2, CELSR1, CEMIP, CEMIP2, CENPH, CENPM, CENPU, CENPW, CEP15, CEP170, CEP55, CERS6, CFAP251, CFAP263, CFLAR, CGA, CHAC1, CHCHD10, CHD2, CHD3, CHFR, CHMP4C, CHN1, CHRDL1, CHRFAM7A, CHST11, CHST2, CHST7, CHSY1, CHSY3, CKAP2, CKB, CKS1B, CKS2, CLCN6, CLDN1, CLDN12, CLDN15, CLDN4, CLIP2, CLMP, CLPB, CLSTN2, CLTB, CLTCL1, CLYBL, CNNM2, CNNM4, CNOT12, CNTN1, CNTNAP1, COA4, COCH, COL12A1, COL16A1, COL17A1, COL1A1, COL1A2, COL21A1, COL27A1, COL3A1, COL4A1, COL4A2, COL4A4, COL4A6, COL5A1, COL5A2, COL5A3, COL6A1, COL6A2, COL6A3, COL7A1, COL8A2, COLGALT2, COMMD4, COMT, COTL1, COX16, COXFA4L2, CPEB2, CPM, CPNE8, CPPED1, CPT1B, CPT1C, CRABP2, CRACDL, CRACR2B, CREB3L2, CREB5, CREBBP, CREBZF, CREG1, CRELD1, CRIM1, CRISPLD2, CRLF1, CRMP1, CROT, CRTC1, CSDC2, CSGALNACT2, CSMD3, CSPG4, CTH, CTHRC1, CTIF, CTSK, CXCL1, CXCL2, CXCL3, CXCL5, CYB5A, CYB5R2, CYP26B1, CYP2S1, CYRIA, DACT1, DAPK1, DAPK2, DBR1, DCHS1, DCLK2, DDIAS, DDIT3, DDIT4, DDIT4L, DDR2, DDT, DDX52, DENND2A, DEPP1, DERL3, DGKD, DGKE, DGKH, DGKI, DGLUCY, DHCR7, DHFR, DHRS3, DIO2, DIP2C, DIRAS1, DKK2, DLC1, DLG4, DLG5, DLGAP5, DLX5, DMD, DMRTA1, DMWD, DNAH10, DNAJA1, DNAJB11, DNAJB9, DNAJC10, DNAJC3, DNAJC6, DNER, DNM3, DNMBP, DOCK10, DOCK2, DOCK4, DOCK6, DOK6, DOP1A, DOT1L, DPPA4, DPY30, DSE, DSP, DTL, DTNA, DTWD1, DTX4, DUSP10, DUSP2, DUSP23, DUSP4, DUSP6, DYM, DYSF, DZIP1L, E2F7, EBF1, EBF2, EBF3, ECHDC1, ECHDC2, ECHDC3, ECHS1, ECI2, EDEM1, EDEM2, EDNRA, EEF1A2, EFCAB7, EFHC1, EFNB3, EGFR, EGLN2, EGR1, EGR2, EHHADH, EID1, EIF3CL, EIF4EBP1, ELAVL2, ELFN1, ELMO1, ELN, ELP4, EMCN, EMILIN1, EN1, ENAH, ENG, ENO2, ENPP1, EPB41L4B, EPCAM, EPDR1, EPHA4, EPHA5, EPHB1, EPHB2, EPHX4, EPS8L2, ERAP1, EREG, ERN1, ERO1B, ERRFI1, ETV4, ETV5, EVA1C, EVC, EVL, EXO1, EXOC6, EZR, F10, F2RL1, F3, FAABTP, FAAP100, FAIM2, FAM107B, FAM111B, FAM13C, FAM162B, FAM167A, FAM169A, FAM193B, FAM217B, FAM241A, FAM43A, FANCF, FAP, FAT1, FAT3, FAT4, FAXC, FBLN5, FBLN7, FBN1, FBXO32, FDXR, FEM1B, FEN1, FERMT2, FGD6, FGF12, FGF13, FGF18, FGF7, FGFR4, FGG, FHIP2A, FHL1, FHL2, FHOD3, FIBIN, FICD, FIGN, FILIP1, FKBP10, FKBP14, FKBP3, FMNL1, FMNL3, FN1, FNDC3B, FNIP1, FOLR3, FOSB, FOXC1, FOXC2, FOXF1, FOXO1, FOXP1, FOXP2, FOXP4, FOXRED2, FOXS1, FRAS1, FRMD3, FRY, FST, FUCA1, FZD4, FZD8, G0S2, GAA, GAB2, GABRA3, GABRA5, GADD45B, GAL3ST3, GALM, GALNT10, GALNT14, GALNT17, GALNT18, GALNT2, GALNT5, GAMT, GAP43, GARRE1, GAS1, GAS6, GAS7, GASK1B, GATA3, GATA6, GATAD2B, GBX2, GCNT1, GDAP1, GDF10, GDF15, GDF6, GFAP, GFPT1, GFRA1, GFRA2, GGH, GGT5, GGT7, GIGYF1, GINS1, GINS2, GJA1, GK5, GLG1, GLI1, GLI2, GLI3, GLIPR2, GLIS2, GLIS3, GLMN, GM2A, GMNN, GNAL, GNAZ, GNG11, GNG2, GNG4, GNGT2, GOLGA2, GOLGA3, GOLGA4, GOLGA8B, GON7, GORAB, GPC2, GPC6, GPCPD1, GPER1, GPR173, GPR39, GPRC5A, GPRC5B, GPT2, GPX1, GRB10, GREB1L, GREM1, GRIA3, GRIK1, GRIP1, GRIPAP1, GRK5, GSE1, GSTCD, GTF2IRD2, GTPBP2, GUCY1B1, GULP1, GYG2, H2AC6, H2AX, H2AZ1, H2BC21, HACD1, HACE1, HAND2, HAS2, HCST, HDAC4, HDAC5, HECTD4, HELLS, HERC1, HERC4, HERPUD1, HGF, HHIP, HIBCH, HIC1, HIF3A, HIPK2, HK2, HLX, HMBOX1, HMCN1, HMGB2, HMGB3, HMGN2, HNMT, HOXA1, HOXA2, HOXA3, HOXB2, HOXB3, HOXB4, HOXB5, HOXB6, HOXB7, HPCAL1, HPF1, HR, HRH1, HRH2, HS3ST3A1, HS3ST3B1, HSBP1L1, HSP90AA1, HSP90B1, HSPA13, HSPA5, HSPA8, HSPB8, HSPE1, HTATIP2, HTR2B, HTRA1, HYOU1, ICAM1, ICAM5, ID2, IDH1, IFI44L, IFIT1, IFRD1, IFT25, IFT70A, IFT74, IGF1R, IGF2, IGF2R, IGFBP3, IGFBP5, IGFBP6, IGFBP7, IL18, IL1B, IL1RAP, IL32, IL34, IL4R, IL6, IMP3, INA, INHBA, INHBE, INKA1, INKA2, INPP4B, INPP5B, INPP5D, INPP5F, INSIG1, INTS6L, IP6K3, IRAK1, IRAK2, IRF6, IRX2, IRX5, ISCA2, ITGA10, ITGA11, ITGA4, ITGA5, ITGA8, ITGAE, ITGAV, ITGB2, ITGB3, ITGB5, ITGBL1, ITPR1, ITPR2, IVNS1ABP, JAG1, JCAD, JDP2, JMY, JPH2, JPT1, KAZALD1, KCNAB3, KCND1, KCNG1, KCNIP3, KCNJ6, KCNK1, KCNK3, KCNQ5, KCNS1, KCNT2, KCTD12, KCTD16, KCTD4, KDELR3, KDM5B, KDM6B, KDM7A, KIAA0586, KIAA1143, KIAA1755, KIF20A, KIF26B, KIFC2, KISS1, KIT, KLF4, KLF7, KLF9, KLHDC9, KLHL24, KLHL3, KLRF2, KMT2C, KMT2D, KNDC1, KPNA2, KRT19, KRT34, KRT7, KRT80, KRT81, KRTAP1-5, KRTAP2-3, KRTCAP3, KSR1, KYNU, L1CAM, LACTB, LAMA1, LAMA4, LAMA5, LAMB1, LAMB2, LAMC1, LAMP3, LARP1B, LARP6, LDLRAP1, LENG8, LENG9, LGR4, LGR5, LIF, LIFR, LIG1, LIMS1, LIMS3, LIPG, LLPH, LMAN1, LMCD1, LMO4, LMO7, LMOD1, LONP1, LOX, LOXL3, LPAR1, LPCAT2, LPIN2, LPIN3, LRATD1, LRATD2, LRIG1, LRIG2, LRIG3, LRP1, LRP1B, LRP5, LRR1, LRRC15, LRRC17, LRRC32, LRRN1, LSAMP, LSM11, LSM4, LTBP1, LTBP2, LTBP3, LTBP4, LXN, LYAR, LYPD6, LYRM1, LYSMD2, LZTS1, LZTS3, MAB21L2, MAF, MAFB, MAFF, MAFG, MAGEB17, MAGED4B, MAMDC2, MAML2, MAN2C1, MAP2, MAP2K3, MAP3K1, MAP3K10, MAP4K4, MARK1, MATCAP1, MATN2, MBNL3, MBOAT1, MBOAT2, MCAM, MCHR1, MCM10, MCM3, MCM4, MCM5, MCTP2, MDFI, MED13L, MED27, MEF2A, MEGF6, MEIS3, MELTF, MEX3B, MFAP4, MFAP5, MFHAS1, MGARP, MGAT5B, MGP, MGST1, MICAL1, MIOS, MIPEP, MLLT11, MLPH, MMACHC, MME, MMP14, MMP2, MMP24, MMP9, MNMIP1, MOCOS, MOGS, MOK, MOSPD1, MOV10L1, MOXD1, MPHOSPH6, MPP4, MRC2, MRGPRF, MRNIP, MRPL35, MRPL40, MRPS23, MSLN, MSRA, MSX1, MT1E, MTHFD2, MTMR2, MTRES1, MXD1, MXRA8, MYBL1, MYCBP, MYH15, MYLIP, MYO10, MYO1D, MYO9A, MYOCD, MYPN, N4BP2, N4BP2L1, NAB2, NAE1, NAGPA, NAP1L2, NAP1L3, NAPEPLD, NAT1, NAV1, NAV2, NAV3, NBEAL1, NBEAL2, NCAM1, NCEH1, NCOA7, NDC80, NDRG1, NDRG2, NDRG4, NDUFA12, NDUFAF8, NDUFB3, NDUFC2, NEDD9, NEFH, NEFM, NEIL3, NES, NET1, NETO1, NETO2, NEURL1B, NFASC, NFAT5, NFATC2, NFATC4, NFIX, NFKB2, NFKBIE, NFKBIZ, NGF, NHP2, NID1, NID2, NIPA1, NIPAL3, NIPAL4, NKTR, NKX2-5, NLGN4X, NLRP3, NMNAT2, NMRK1, NOL4L, NOMO2, NOTCH3, NPAS2, NPC1, NPIPB5, NPR3, NPTX1, NR1D1, NR1H3, NR2C2, NR2F1, NREP, NRG1, NRGN, NRK, NRP1, NRP2, NRXN2, NRXN3, NSG1, NSL1, NSMCE1, NT5DC1, NTF3, NTHL1, NTN1, NTN4, NTNG1, NTRK3, NUAK1, NUPR1, NUSAP1, NXPH4, NXT2, NYAP1, OBSCN, OCIAD2, ODAD2, OLFM2, OLFML1, OLFML2B, OLR1, OPCML, OPN3, OR2W3, OSMR, OSR1, OSR2, OSTF1, OTUD5, OXTR, P3H1, P3H2, P3H4, P4HA1, P4HA2, P4HA3, P4HB, PABPC1L, PAG1, PAGR1, PALMD, PAMR1, PARP12, PARP3, PARP6, PARP8, PARP9, PARVB, PAX2, PAX3, PAX8, PBK, PCBD1, PCDH1, PCDH10, PCDH17, PCDH18, PCDH7, PCDHA10, PCDHB14, PCDHB15, PCDHB2, PCDHB8, PCDHGA11, PCDHGB4, PCK2, PCNA, PCNX1, PCSK5, PDCL3, PDE11A, PDE12, PDE1C, PDE3A, PDE4A, PDE4B, PDE4D, PDE6D, PDE7B, PDGFB, PDGFRA, PDGFRB, PDGFRL, PDIA4, PDIA5, PDIA6, PDK1, PDK3, PDLIM1, PDLIM2, PDLIM3, PDPN, PDZD2, PEAK1, PEAR1, PEBP1, PEG10, PELI1, PELI2, PER1, PFDN1, PGGHG, PHF2, PHGDH, PHYKPL, PIEZO2, PIGL, PIK3R3, PIM2, PIMREG, PITX1, PKD1, PKDCC, PKIA, PKMYT1, PKNOX2, PKP2, PLA2G4A, PLA2R1, PLCD3, PLEKHA1, PLEKHA4, PLEKHA6, PLEKHG4B, PLGLB1, PLIN2, PLOD1, PLOD2, PLP1, PLPP5, PLPPR4, PLSCR4, PLXDC1, PLXNA3, PLXNA4, PLXND1, PM20D2, PMEPA1, PNMA2, PNPLA4, PODN, PODXL, PODXL2, POFUT2, POLA1, POLR1F, POLR2L, POLR3E, POLR3G, POLR3K, PON2, POSTN, POU2F2, POU3F3, PPARD, PPARG, PPCDC, PPFIA1, PPFIA4, PPIF, PPL, PPME1, PPP1R13L, PPP1R14A, PRDM16, PRDX1, PRDX4, PRELID3B, PRICKLE1, PRKAR2B, PRKX, PROC, PROSER2, PRPS1, PRR15, PRRT2, PRRX1, PRRX2, PRSS12, PRSS53, PRTFDC1, PRUNE2, PRX, PSAP, PSAT1, PSMG3, PTCH1, PTCHD4, PTER, PTGFR, PTGIS, PTGR1, PTGS1, PTGS2, PTH1R, PTK7, PTPDC1, PTPN3, PTPRB, PTPRD, PTPRK, PTPRN, PTPRN2, PTPRU, PTX3, PUDP, PVR, PXDC1, PXDN, PXYLP1, PYCR1, QDPR, QKI, RAB11FIP1, RAB24, RAB27B, RAB30, RAB33B, RAB3IL1, RAB40C, RAB6B, RAD51, RAE1, RALGAPA1, RAPGEF3, RARB, RARRES2, RASGEF1A, RASSF8, RBBP9, RBKS, RBM8A, RCN3, RDH10, RELB, REPS2, RFTN1, RGL1, RGMA, RGS2, RGS4, RIMS2, RIN2, RLF, RMI2, RNASE1, RNF121, RNF150, RNF152, RNF157, RNF24, RNF41, ROBO1, ROR1, RORA, RPL26L1, RPS26, RPS27L, RPS6KA2, RRAD, RRBP1, RRM2, RRS1, RSRC1, RTN4IP1, RUSC2, RWDD4, S100A10, S100A13, S100A2, S100A3, S100A4, S100A6, S1PR2, S1PR5, SACK1H, SALL1, SAMD11, SAMD9, SASH1, SCARF1, SCD, SCD5, SCG2, SCIN, SCN2A, SCN9A, SCNN1A, SCUBE2, SCUBE3, SDC2, SDHAF3, SEC16A, SEL1L, SELPLG, SEMA3B, SEMA3D, SEMA3F, SEMA5A, SEMA6B, SERINC2, SERPINB1, SERPINB7, SERPINE1, SERPINF1, SERPING1, SERPINH1, SERPINI1, SERTAD4, SESN1, SESN3, SETBP1, SETD5, SETD6, SETX, SGCD, SGIP1, SH2B3, SH2D3C, SH2D4A, SH3RF3, SH3TC2, SHANK2, SHB, SHH, SHISA2, SHMT2, SHOX2, SIGLEC15, SIK1, SIM2, SIRAL2, SIX1, SIX2, SIX4, SKA1, SKA3, SKAP2, SKIL, SKP2, SLC12A2, SLC12A4, SLC12A7, SLC12A8, SLC14A1, SLC16A4, SLC16A7, SLC1A1, SLC1A3, SLC1A4, SLC1A5, SLC22A15, SLC22A17, SLC22A23, SLC22A31, SLC25A25, SLC25A29, SLC25A30, SLC25A37, SLC26A6, SLC29A1, SLC29A2, SLC2A13, SLC2A3, SLC35A2, SLC35E1, SLC35F3, SLC37A1, SLC37A3, SLC38A1, SLC38A5, SLC39A14, SLC39A4, SLC3A2, SLC41A2, SLC43A1, SLC44A3, SLC44A5, SLC45A4, SLC4A2, SLC4A7, SLC5A12, SLC6A15, SLC6A6, SLC7A5, SLC7A8, SLC8A1, SLCO3A1, SLFNL1, SLIT2, SLITRK5, SMAD7, SMG1, SMIM10, SMIM7, SMPDL3A, SNAI1, SNAI2, SNED1, SNN, SNRPC, SNRPD1, SNTB1, SOBP, SOCS3, SOCS5, SORCS2, SORL1, SOX2, SOX4, SP110, SPAG4, SPARC, SPC24, SPC25, SPDL1, SPDYE3, SPICE1, SPINT2, SPIRE1, SPOCK1, SPP1, SPPL2B, SPR, SPRYD4, SPSB1, SPTLC3, SREBF1, SRGAP1, SRRM2, SS18L1, SSC4D, SSC5D, SSH1, SSTR1, ST3GAL1, ST3GAL2, ST6GAL2, ST6GALNAC3, ST8SIA2, STARD4, STARD9, STC2, STING1, STK38L, STMN1, STMN2, STS, STX1A, STXBP5, STYK1, STYXL1, SULF1, SULF2, SULT1C4, SUN1, SUN2, SUSD6, SV2A, SVIL, SVIP, SYDE2, SYNE3, SYNPO, SYT11, SYT12, SYT14, SYT7, SYTL2, SYVN1, SZT2, TACC3, TACSTD2, TAF2, TAFA5, TAGLN2, TANC2, TARS1, TBC1D10C, TBC1D19, TBC1D22B, TBC1D3F, TBX1, TBX15, TBX2, TBX20, TBX3, TCAF2, TCEAL1, TCEAL2, TCEAL7, TCF4, TCF7L1, TCIRG1, TCTA, TCTN3, TDRD7, TEAD3, TEDC2, TEF, TEK, TENM2, TENM3, TENT5B, TESMIN, TET1, TET2, TET3, TFAP2A, TFE3, TFEB, TFPI2, TGFB1, TGFB2, TGFB3, TGFBI, TGFBR3, TGFBR3L, TGM2, TH, THAP2, THBS1, THBS2, THY1, TIMM10, TIMM23, TIMM23B, TINAGL1, TIPE3, TK1, TLL1, TLR4, TM4SF18, TMC6, TMCC1, TMCC3, TMEFF2, TMEM106A, TMEM14A, TMEM154, TMEM158, TMEM160, TMEM200A, TMEM200C, TMEM214, TMEM255A, TMEM268, TMEM40, TMEM42, TMEM45A, TMEM59L, TMEM65, TMOD2, TMSB15A, TNC, TNFAIP2, TNFAIP3, TNFRSF10C, TNFRSF11B, TNFRSF1B, TNFRSF21, TNFSF15, TNNT1, TNRC18, TNS1, TOB1, TOMM34, TOX, TOX2, TP63, TPBG, TPCN1, TPM1, TPX2, TRABD2A, TRAF1, TRAF5, TRAM2, TRH, TRIB2, TRIB3, TRIM14, TRIM36, TRIM55, TRIM58, TRIM62, TRIM69, TRIML2, TRIO, TRIP13, TRMT10C, TRMT11, TRMT9B, TRNP1, TRPC4, TRPV2, TRPV4, TSEN34, TSGA10, TSLIG1, TSPAN15, TSPYL1, TSPYL2, TTC13, TTC28, TTC3, TTC9, TTLL3, TUBA1A, TUBA1C, TUBA4A, TUBB2A, TUBB4B, TUBE1, TVP23C, TXN, TXNDC5, TXNIP, TXNRD2, TXNRD3, TYMS, UBA7, UBASH3B, UBL3, UBR4, UGGT2, UHRF2, ULBP1, UNC5B, UNG, UPK1B, UQCC1, USP34, USPL1, UVSSA, VAMP8, VASH1, VAT1L, VCAM1, VCAN, VDR, VEGFA, VEGFC, VGLL3, VIT, VLDLR, VPS13A, VPS26A, VPS33A, VRK1, VRK3, VSTM2L, VSTM4, VWA5A, WARS1, WASHC3, WDCP, WDR77, WHRN, WIPI1, WLS, WNT5A, WSB1, WWC1, WWTR1, XBP1, XPOT, XYLT1, YARS1, YEATS2, YJU2B, ZBED8L, ZBTB38, ZBTB5, ZC3H12A, ZC3H6, ZC3HAV1L, ZCCHC2, ZDBF2, ZFHX3, ZFHX4, ZFP28, ZFP69B, ZFPM2, ZIC1, ZIC3, ZIC5, ZNF124, ZNF185, ZNF195, ZNF25, ZNF275, ZNF316, ZNF337, ZNF33B, ZNF350, ZNF354C, ZNF367, ZNF43, ZNF467, ZNF469, ZNF480, ZNF496, ZNF558, ZNF577, ZNF585A, ZNF592, ZNF608, ZNF626, ZNF697, ZNF70, ZNF704, ZNF737, ZNF783, ZNF844, ZNF92, ZNHIT3, ZSWIM4, ZWINT, ZZEF1

Column: 13238_2021_898_MOESM3_ESM.xlsx-hNSC-DEGs_in_RICTOR_versus_RICTOR_hNSCs
Caption: Supplementary file3 (XLSX 717 kb)
Genes (1203): ABCA1, ABCA5, ABCA8, ABHD3, ABHD8, ABTB1, ACBD6, ACHE, ACKR1, ACKR3, ACSL1, ACSS1, ACSS3, ADA, ADAM12, ADAM22, ADAMTS10, ADAMTS14, ADAMTS19, ADAMTS2, ADAMTS20, ADAMTS3, ADAMTS8, ADAMTS9, ADARB1, ADCY7, ADCY8, ADCYAP1R1, ADGRA2, ADGRG6, ADORA1, ADRA2C, AFAP1L2, AHI1, AHRR, AJAP1, AK1, AK4, AKAP19, ALPK2, ALX1, ALX4, AMER2, AMER3, AMY2B, ANKDD1B, ANKH, ANKRD18A, ANKRD35, ANKRD36, ANKRD36C, ANKRD44, ANKRD6, ANKS1B, ANO4, ANO5, ANOS1, AP1G2, APBA1, APLN, APOBEC3F, ARAP3, ARFGEF3, ARHGAP22, ARHGAP26, ARHGAP28, ARHGAP36, ARHGAP6, ARHGDIB, ARID3A, ARL4A, ARPC1B, ARSF, ARSL, ARX, ASGR2, ASTN1, ATG4A, ATOH8, ATP1B2, ATP6AP2, ATP6V1E2, ATP8A1, ATP8A2, AVPR2, AXIN2, B3GNT2, BAALC, BAD, BAIAP3, BAMBI, BBOX1, BCL11A, BCL11B, BCL6, BEAN1, BEST1, BEST2, BEX5, BFSP1, BICC1, BMAL2, BMF, BMP4, BMPER, BOLA2B, BTF3, BTN3A2, C1QL1, C1S, C20orf204, C3orf70, C6orf118, C6orf163, C8orf34, CABP7, CACNA1B, CACNA1C, CACNA1E, CACNA1G, CACNA2D1, CALB2, CALCR, CAMK2N1, CAMK4, CAMKV, CAPG, CARD10, CASP10, CASZ1, CATSPER2, CATSPERG, CAVIN3, CAVIN4, CBLN1, CBS, CCDC152, CCDC169, CCDC171, CCDC180, CCDC3, CCDC78, CCDC85B, CCL2, CCNA1, CCS, CCSER1, CD101, CD109, CDC42EP5, CDCP1, CDH15, CDH18, CDH6, CDHR1, CDHR2, CDKL1, CDKL2, CDKN2A, CDKN2B, CDS1, CDYL2, CENPS, CES3, CFAP126, CFAP221, CFAP300, CFAP43, CFAP44, CFAP52, CFAP61, CFAP69, CFAP70, CFI, CFLAR, CHAC1, CHL1, CHODL, CHRD, CHRM3, CHRNA4, CHRNB4, CHST1, CHST11, CHST12, CHST15, CHST6, CHST7, CHST9, CIMAP3, CITED1, CITED4, CKM, CLDN15, CLEC11A, CLEC18B, CLEC4A, CLHC1, CLMB, CLMP, CLVS1, CLVS2, CMKLR2, CMTM7, CMTM8, CNNM1, CNR1, CNTN1, CNTN2, CNTN4, CNTN6, CNTNAP3, CNTNAP3B, CNTNAP5, COBLL1, COL12A1, COL14A1, COL1A1, COL22A1, COL23A1, COL25A1, COL26A1, COL4A5, COL4A6, COL5A3, COL8A1, COLEC12, COMTD1, CORO1A, CP, CPA4, CPAMD8, CPEB2, CPLANE2, CPLX1, CPLX2, CRELD1, CRLF3, CROCC2, CRYBB1, CSMD2, CSRP1, CTNNA2, CTSK, CTXND1, CXCL2, CXCL3, CXCL5, CYBA, CYP1B1, CYP26A1, CYP26B1, CYP2D6, CYP2S1, CYP39A1, CYP46A1, CYP51A1, CYP7B1, DAAM2, DACH2, DACT2, DBX1, DCHS2, DDX47, DENND1B, DGKB, DIO3, DIRAS3, DKK1, DKK2, DMBX1, DMD, DMGDH, DMKN, DMRTA1, DNAH7, DNAH9, DNASE2, DNER, DNM3, DPP10, DPP6, DPPA4, DPY19L2, DPYS, DRAXIN, DRC2, DRC3, DRD2, DRD4, DRD5, DSCC1, DSEL, DUSP23, EBF2, EBLN2, ECM1, EDNRB, EFCAB13, EFEMP1, EFHD2, EFNA2, EGF, EGFL7, ELAPOR1, ELFN1, ELMO1, ELN, EMILIN2, EMP1, EN1, ENPP2, ENPP4, EPB41L4B, EPHA10, EPHA3, EPHA7, EPHB3, EPHB6, EPS8L1, ERV3-1, ETS1, EVA1B, EXOSC4, EYA1, EYA2, EYA4, F11R, F2RL1, FABP7, FAM107A, FAM135B, FAM167A, FAM174A, FAM181B, FAM43A, FAT4, FBLN1, FBLN5, FBN3, FBXO2, FBXO32, FBXW4, FEM1A, FEZF2, FGD5, FGF12, FGF19, FGFBP3, FGFRL1, FILIP1, FKBP1B, FLI1, FLNC, FLRT1, FLRT2, FLRT3, FMN1, FMO5, FOSL1, FOSL2, FOXB1, FOXC1, FOXN4, FOXO1, FOXP2, FRAT2, FRMD3, FRMPD1, FRZB, FSIP2, FST, FSTL5, FUOM, FUT9, FXYD5, FZD1, FZD2, FZD7, FZD9, GABRA5, GABRB3, GABRE, GABRG3, GADD45GIP1, GALNT13, GALNT3, GALNT9, GASK1A, GATM, GBGT1, GBP1, GBX2, GDAP1L1, GDF7, GDPGP1, GFRA2, GGCT, GIPC3, GLB1L3, GLI1, GLP1R, GLYATL2, GNAO1, GNB1L, GNB3, GNRH1, GOLGA8A, GPC4, GPR173, GPR37, GPR50, GPR62, GPR75, GPR85, GPRIN3, GRAP, GREM1, GREM2, GRHL3, GRIA2, GRIA3, GRIA4, GRID1, GRIK2, GRIK5, GRIN2A, GRIN2C, GRIN3A, GRIPAP1, GRM4, GSX1, GTF2IRD2, GTF2IRD2B, GUCY1A2, H2BC12, HAPLN1, HAPSTR2, HBQ1, HCFC2, HECW1, HES3, HES5, HIF3A, HLA-DQB1, HMCN1, HNMT, HOXA3, HRK, HS3ST1, HS3ST2, HS3ST3A1, HS3ST3B1, HSPB8, HTRA3, HYCC2, IFI16, IFI44, IFI44L, IFITM1, IGF2, IGFL4, IGLON5, IGSF10, IGSF11, IL10, IL13RA2, IL18BP, IL1RAPL1, IL32, INSIG1, INSR, INSYN2A, IQCN, IQGAP2, IQSEC3, IQUB, IRAK1, IRF9, IRS4, IRX3, IRX4, ISG15, ISLR2, ITGA1, ITGA2, ITGA3, ITGA9, ITPRIPL1, JMJD7-PLA2G4B, JOSD2, JPH2, JPH4, KBTBD8, KCNAB3, KCNB1, KCNC3, KCNC4, KCND1, KCND3, KCNG1, KCNH7, KCNJ6, KCNK3, KCNMA1, KDR, KHDC1, KHK, KIAA1755, KICS2, KIF26B, KISS1R, KLF4, KLF8, KLHDC7A, KLHL14, KLHL35, KLHL4, KRABD2, LAG3, LAMA2, LAMA4, LAMC3, LAMTOR2, LBX1, LEF1, LGALS1, LGALS3, LGR4, LGR5, LHFPL6, LHX4, LHX5, LHX9, LIMD2, LIMS2, LIN28A, LIN7A, LIPG, LITAF, LIX1, LLGL2, LMCD1, LMX1A, LNX2, LOXL2, LPAR6, LPL, LRAT, LRATD1, LRIG1, LRP1B, LRP2, LRRC17, LRRC20, LRRC4C, LRRC7, LRRIQ1, LRRK2, LRRN2, LRRTM1, LRRTM3, LTB4R, LTBP1, LTBP2, LUZP2, LY6H, LYG2, MAB21L1, MAB21L2, MAF, MAGI2, MAOB, MAP1LC3C, MAP2K5, MAP7, MARCHF1, MASP1, MASP2, MATN3, MBOAT1, MBP, MCF2, MCF2L2, MCHR1, MCTP2, MDGA1, MDM4, MED18, MEGF10, MEGF11, MFSD2A, MGST1, MGST2, MKRN3, MLXIPL, MMP17, MMP24, MMRN1, MOCOS, MOK, MPV17L, MRC2, MRPL12, MRPL34, MRPL38, MS4A6A, MSX1, MSX2, MTLN, MUC20, MX2, MXD1, MXRA5, MYCL, MYD88, MYH7, MYLIP, MYO10, MYO1D, MYO7A, MYT1, MYT1L, NAALAD2, NALCN, NALF1, NAP1L2, NECAB2, NEFH, NEK6, NELL1, NETO1, NEURL1, NEUROG2, NEXMIF, NFASC, NFIA, NFIB, NGFR, NHERF2, NHLH1, NHLH2, NICOL1, NID1, NIPAL3, NKAIN2, NKAIN3, NKD1, NKTR, NKX3-2, NKX6-1, NKX6-2, NLRX1, NMB, NME8, NMNAT2, NMRAL1, NOS3, NOSTRIN, NOTUM, NPHS1, NPIPB4, NPPC, NPR3, NPY, NPY1R, NPY2R, NPY5R, NR2E1, NR2F6, NR3C1, NR6A1, NRG1, NRG3, NRG4, NRIP1, NRP1, NRXN1, NRXN2, NRXN3, NSG2, NSMCE1, NT5DC2, NT5E, NTN1, NTNG1, NTNG2, NWD2, OCA2, OCEL1, OGFRL1, OGT, OLFM1, OLFML2A, OLIG1, OLIG2, OLIG3, ONECUT1, ONECUT3, OPCML, OSBPL10, OSTN, OTUD5, OTX1, OTX2, PAM16, PAPLN, PAQR5, PARM1, PAX2, PAX6, PCDH10, PCDH18, PCDH19, PCDH8, PCDH9, PCDHA10, PCDHA12, PCDHA13, PCDHB5, PCDHGA11, PCDHGA7, PCDHGB4, PCDHGB6, PCOLCE, PCSK2, PCYT1B, PDE9A, PDIA2, PDLIM3, PDXP, PENK, PERP, PFKFB2, PGCKA1, PHACTR2, PHACTR3, PHF24, PHLDA2, PHOSPHO2, PHOX2B, PHYHIP, PHYHIPL, PI15, PID1, PIEZO2, PIM2, PKHD1L1, PKNOX2, PLA2G3, PLAAT1, PLAC9, PLCB2, PLCH2, PLEKHA6, PLEKHF1, PLEKHH2, PLIN4, PLP1, PLPPR5, PLXNA4, PLXND1, PMAIP1, PMFBP1, PNPLA3, PNPLA7, PODXL, POSTN, POTEF, POU2F2, POU3F3, POU4F2, PPARGC1A, PPARGC1B, PPFIA2, PPIC, PPM1H, PRDM12, PRDM13, PRELID3B, PRKCB, PRKCG, PRLR, PRMT8, PRND, PROB1, PRR7, PRRG3, PRSS12, PSD2, PSMG3, PTCH1, PTCHD1, PTF1A, PTGER4, PTGFR, PTH1R, PTPRN, PTPRO, PTPRQ, PTPRT, PTPRZ1, PWWP3B, PYGL, RAB32, RAB3B, RAB3C, RAB40A, RAB5IF, RAB6C, RAB6D, RAB9B, RADIL, RAI2, RALYL, RAMP1, RAPGEF5, RARG, RASD1, RBM11, RBM41, RBM47, RBP2, RCAN2, REC8, RELB, RELN, REPS2, RGMA, RGPD6, RGS10, RGS19, RGS20, RGS4, RGS5, RHBDF2, RHOB, RIC3, RICTOR, RIDA, RIMBP2, RIMS1, RIMS4, RIPPLY3, RLBP1, RNASE1, RNF152, RNF208, RNF43, RNPC3, ROBO3, ROR2, RORA, RORB, RPL36A, RPL39L, RPRM, RPS18, RPS6KA5, RRAS, RSPH4A, RSPO1, RSPO3, RTL1, RTN1, RUNDC3A, RUNX1T1, RWDD3, RYR1, RYR2, S100A10, S100A11, S100A13, S100A16, S100A6, S1PR1, S1PR5, SACK1H, SALL1, SALL4, SAMD11, SAMD5, SAXO2, SCG2, SCG3, SCN11A, SCN2A, SCN3A, SCN3B, SCN9A, SCNN1A, SCTR, SCUBE1, SCUBE2, SDF2L1, SEC14L6, SELENBP1, SELENOP, SELPLG, SEMA3B, SEMA3D, SEMA3E, SEMA6B, SERPINA5, SERPINB9, SERPINI2, SERTAD1, SETD6, SEZ6, SEZ6L, SEZ6L2, SFRP2, SFTPA2, SGIP1, SGK1, SGPP2, SH3BP1, SH3GL3, SH3RF3, SH3TC2, SHF, SHISA2, SHISA3, SHISA6, SHOX2, SIGIRR, SIPA1, SIT1, SKOR2, SLC12A4, SLC15A2, SLC16A7, SLC1A2, SLC1A6, SLC22A23, SLC24A3, SLC25A27, SLC2A1, SLC2A6, SLC30A4, SLC33A2, SLC34A2, SLC35A2, SLC35F2, SLC38A5, SLC38A8, SLC44A5, SLC45A2, SLC6A1, SLC6A11, SLC6A15, SLC6A6, SLC7A14, SLC9A3, SLCO3A1, SLCO5A1, SLFN12, SLIT1, SLIT2, SLIT3, SLITRK1, SLITRK3, SLITRK4, SMCO4, SMIM1, SMIM17, SMIM32, SMOC1, SMOC2, SNAP91, SNCAIP, SNED1, SNTB1, SNTG2, SNX10, SNX20, SOCS2, SORCS1, SORCS2, SORCS3, SOST, SOX21, SOX3, SOX6, SOX7, SOX8, SOX9, SP100, SP140L, SP5, SP8, SPACA4, SPARCL1, SPATA18, SPATA25, SPDYE5, SPEF2, SPHK1, SPMIP8, SPOCK2, SPOCK3, SPRY4, SPTBN5, SREBF1, SRL, SRXN1, SST, SSTR1, SSTR2, ST6GALNAC5, ST8SIA3, STAG3, STARD8, STC1, STEAP1B, STEAP2, STEAP3, STRADA, STUB1, STUM, STXBP2, STXBP5L, SULF1, SULT1C2, SV2C, SVEP1, SVOP, SWI5, SYN2, SYNPO, SYT10, SYT11, SYT13, SYT14, SYT6, SYT7, SYT9, TAC1, TAS1R3, TAS2R10, TBC1D32, TBX18, TC2N, TCAF2, TCEAL2, TCERG1L, TCIRG1, TDRD7, TEK, TERT, TESC, TESMIN, TFAP2C, TFE3, TGFB1, TGFBR3, TGM2, TH, THAP6, THBD, THEMIS2, THOC3, THSD4, THY1, TIMP3, TKTL1, TLL2, TLX1, TMC7, TMEFF2, TMEM108, TMEM132C, TMEM132E, TMEM150C, TMEM179, TMEM187, TMEM200A, TMEM42, TMEM52, TMOD1, TMPRSS5, TMT1B, TNC, TNFAIP2, TNFAIP3, TNFRSF11A, TNFRSF19, TNFRSF9, TNMD, TNS1, TOR4A, TOX, TP73, TRABD2A, TRABD2B, TRADD, TRANK1, TRDN, TRIM6, TRIM67, TRIQK, TRNP1, TRPA1, TRPM3, TSGA10IP, TSHZ1, TSHZ3, TSPAN19, TSPAN7, TSPAN9, TSPEAR, TSSK4, TTN, TUNAR, TWF2, UBE2QL1, UBXN10, UGT8, UNC5B, UNC5C, UNC5D, UNC79, UNC80, UNCX, USP31, USP43, USP44, VAMP1, VAMP5, VASP, VAV3, VAX2, VCAM1, VILL, VSNL1, VSTM2A, VSTM2B, VSTM4, VWA1, VWA5B1, VXN, WDR17, WDR49, WFDC1, WNT1, WNT10B, WNT2B, WNT3, WNT4, WNT7A, WNT7B, WSB1, WSCD2, XDH, XK, XKR8, YBX2, YDJC, YPEL4, ZBED6, ZBTB37, ZBTB7C, ZDHHC11B, ZDHHC22, ZFPM2, ZHX1-C8orf76, ZIC4, ZMAT1, ZMAT4, ZNF169, ZNF221, ZNF253, ZNF300, ZNF350, ZNF415, ZNF440, ZNF441, ZNF471, ZNF491, ZNF506, ZNF527, ZNF536, ZNF544, ZNF546, ZNF558, ZNF563, ZNF585A, ZNF619, ZNF624, ZNF626, ZNF66, ZNF69, ZNF703, ZNF704, ZNF713, ZNF737, ZNF789, ZNF829, ZNF860, ZNF878, ZNF891, ZP3, ZSCAN1
